Paper: PMC9520412
Source: Rummagene, which extracts columns of genes from supplementary tables. Genes are given as human symbols even where the study used another organism, and not in the table's order.

Column: main.nxml--Patients
Caption: BRCA1 mutations. The detailed HRRm types and locations in this cohort were shown in **Table 2**  Prevalence of qualifying gene alterations(n = 26)BRCA2CDK12ATMBRCA1PALB2RAD51D
Genes (6): BRCA1 BRCA2 CDK12 ATM RAD51D PALB2
